Gene lists read by software from the paper's tables and supplementary files (Rummagene). Names were converted to human gene symbols, whatever the organism studied; row order is not kept.

Genes (12): BCL2 PRDM16 FAT4 BRCA2 SPEN HOXC13 CDX2 SKI KDM5A ALK LMO1 SFPQ
Column: mmc1.docx-11-Gene_symbol

Paper: PMC12225893
